Source: Rummagene, which extracts columns of genes from supplementary tables. Genes are given as human symbols even where the study used another organism, and not in the table's order.

Genes (16): NAF1 MPHOSPH6 PRRC2A TERF2 PARP1 ZNF208 CARMIL1 SENP7 DCAF4 MOB1B POT1 TERT STN1 RFWD3 RTEL1 ATM
Column: Data_Sheet_1.docx-2-Genes
Caption: al., 2014; Kota et al., 2015; Tedone et al., 2015; Fani et al., 2020; **Supplementary Table 1**  Click here for additional data file

Paper: PMC7934420
